Gene lists read by software from the paper's tables and supplementary files (Rummagene). Names were converted to human gene symbols, whatever the organism studied; row order is not kept.

Genes (16): IL4, CXCL10, IL15, IL7, IL3, IL6, CCL2, IL9, LIF, CXCL9, IL13, CALCA, IL5, IL2, IL17A, IL10
Column: 41467_2026_77353_MOESM1_ESM.pdf-3-Unnamed_0

Genes (13): IL4, IL7, CXCL9, LIF, IL9, IL15, IL3, IL13, IL10, IL5, IL2, CXCL10, CALCA
Column: 41467_2026_77353_MOESM1_ESM.pdf-3-Unnamed_7

Genes (11): CCL2, IL7, VEGFA, IL9, IL4, IL2, IL6, LIF, CXCL9, IL5, CXCL10
Column: 41467_2026_77353_MOESM4_ESM.xlsx-Figure_2-Fig_2c_MEF_Cytokine_Log_2_Fold_Change

Genes (18): CCL5, LIF, IL6, IL2, IL5, IL4, IL3, IL9, CXCL9, IL15, IL7, IL17A, CXCL10, CALCA, CCL2, IL10, VEGFA, IL13
Column: 41467_2026_77353_MOESM4_ESM.xlsx-Figure_2-Unnamed_36; 41467_2026_77353_MOESM4_ESM.xlsx-Figure_2-Unnamed_42; 41467_2026_77353_MOESM4_ESM.xlsx-Figure_2-Unnamed_52; 41467_2026_77353_MOESM4_ESM.xlsx-Figure_2-Unnamed_58; 41467_2026_77353_MOESM4_ESM.xlsx-Supp_Fig_6-Unnamed_1

Genes (8): CXCL9, IL6, IL2, CXCL10, CCL2, CALCA, IL3, IL13
Column: 41467_2026_77353_MOESM4_ESM.xlsx-Supp_Fig_6-Unnamed_25

Genes (9): IL2, CCL2, CCL5, CXCL10, IL10, CALCA, IL6, LIF, IL9
Column: 41467_2026_77353_MOESM4_ESM.xlsx-Supp_Fig_7-Unnamed_0

Genes (5): CALCA, CCL2, CCL5, LIF, CXCL10
Column: 41467_2026_77353_MOESM4_ESM.xlsx-Supp_Fig_7-Unnamed_20

Paper: PMC13624262
